Paper: PMC9570115
Gene lists read by software from the paper's tables and supplementary files (Rummagene). Names were converted to human gene symbols, whatever the organism studied; row order is not kept.

Column: ijms-23-11338.nxml--Time_of_Sample_Collection; ijms-23-11338.nxml--Time_of_sample_collection
Caption: of both chemokines and complement components at molecular and protein levels. Table 3 and **Table 4**  The differences between the following time points in chemokine and complement mRNA expressions and protein concentrations in the CMV(−) patient groupGroupsNumber of individuals within the groupChemokineexpressionMean ± SD (IQR)CCL2CCR1Chemokine concentrationCXCL10CCL3Complement expressionC5AR1CFDCR1Complement concentrationC2
Genes (8): CR1 CFD C5AR1 C2 CCL2 CCL3 CCR1 CXCL10
